Paper: PMC3605128
Source: Rummagene, which extracts columns of genes from supplementary tables. Genes are given as human symbols even where the study used another organism, and not in the table's order.

Column: 1742-4690-10-21.nxml--RefSeq_gene; 1742-4690-10-21.pdf-2-RefSeq_gene
Caption: in the 5′-LTR region were detected in 70.6% and 35.3% of cells, respectively (Table **1**)  HIV-1 DNA integration sites and host-virus junction sequenceNCOA6DDX52LEKR1LAMA5DLG1-WDR34UBQLN4PLEKHM1ZNF343TCF7L2MAPK10TMEM131FRMD10CCDC150BBS9DNERCR597260MY09BVPS52DNAJA1MAP4K4MXD3MBCR618431BC040309CADM2RIT2TRAM2HES2CDK6
Genes (25): BBS9, CADM2, CCDC150, CDK6, DDX52, DLG1, DNAJA1, DNER, DYNC2I2, HES2, LAMA5, LEKR1, MAP4K4, MAPK10, MB, MXD3, NCOA6, PLEKHM1, RIT2, TCF7L2, TMEM131, TRAM2, UBQLN4, VPS52, ZNF343
